Paper: PMC8605491
Source: Rummagene, which extracts columns of genes from supplementary tables. Genes are given as human symbols even where the study used another organism, and not in the table's order.

Column: ijgm-14-8193.nxml--Symbol
Caption: networks (Figure 6A) identified potential roles of STAT3, JUN, PPARG, and RELA in AD (**Table 4**)  Summary of TFs (Genes Count ≥5) of Regulatory Biomolecules of the Hub Genes in Atopic Dermatitis Identified from Hub Genes-TFs InteractionsFOXC1GATA2YY1FOXL1POU2F2NFICHINFPRUNX2MEF2ASTAT3JUNPPARGRELA
Genes (13): STAT3, FOXC1, GATA2, YY1, POU2F2, JUN, NFIC, RUNX2, HINFP, PPARG, FOXL1, MEF2A, RELA
